Paper: PMC12846937
Source: Rummagene, which extracts columns of genes from supplementary tables. Genes are given as human symbols even where the study used another organism, and not in the table's order.

Column: fcell-14-1747649.nxml-TABLE_4-Variable
Genes (12): CD33, CD38, FUT4, CD34, KIT, CD2, CD200, ANPEP, MPO, CD9, NCAM1, IL3RA
